Gene lists read by software from the paper's tables and supplementary files (Rummagene). Names were converted to human gene symbols, whatever the organism studied; row order is not kept.

Genes (8): AGRN, CHAT, COL13A1, COLQ, DOK7, GMPPB, MUSK, RAPSN
Column: 415_2022_Article_11440.nxml--Gene_transcript

Genes (9): AGRN, CHAT, CHRNE, COL13A1, COLQ, DOK7, GMPPB, MUSK, RAPSN
Column: 415_2022_11440_MOESM1_ESM.xlsx-Clinical_data-Gene
Caption: Supplementary file1 (XLSX 15 KB)

Paper: PMC9886627
